Paper: PMC11661916
Source: Rummagene, which extracts columns of genes from supplementary tables. Genes are given as human symbols even where the study used another organism, and not in the table's order.

Column: JCMM-28-e70284-s002.xlsx-Table_S4_List_of_Genes-List_of_101_known_POI_causative_genes
Genes (99): AARS2, ACAD9, AIRE, ALOX12B, AMH, AMHR2, ANKRD31, ATG7, ATG9A, ATM, BLM, BMP15, BMPR1A, BMPR1B, BNC1, BRCA2, BUB1B, C14orf39, CLPP, COX10, CYP17A1, CYP19A1, DIAPH2, DMC1, EIF2B2, EIF2B4, EIF2B5, EIF4ENIF1, ERCC6, ESR2, EXO1, FANCA, FANCC, FANCG, FANCL, FANCM, FIGLA, FMR1, FOXE1, FOXL2, FSHR, GALT, GDF9, GNAS, HARS2, HAX1, HFM1, HMGB2, HSD17B4, HSF2BP, KHDRBS1, LARS2, LHCGR, LMNA, LRPPRC, MCM8, MCM9, MEIOB, MRPS22, MSH4, MSH5, NANOS3, NBN, NOBOX, NOG, NOTCH2, NR5A1, NSMCE2, NUP107, PGRMC1, PMM2, POF1B, POLG, POLR2C, POLR3H, POR, PRDM9, PRKACA, PSMC3IP, RAC1, RAD51, RCBTB1, RECQL4, RHOA, SALL4, SGO2, SOHLH1, SPATA22, SPIDR, STAG3, STAR, SYCE1, SYCP2L, TP63, TWNK, WDR62, WRN, WT1, XRCC2

Column: JCMM-28-e70284-s002.xlsx-Table_S4_List_of_Genes-Supplementary_Table_S3_List_of_703_genes_related_to_ovarian_function
Genes (337): AATF, ACVR2A, ACVR2B, ADAMTS1, ADRM1, AFF2, AGT, AGTPBP1, AHR, AKT1, AKT2, ALOX12, ALOX12B, AMBP, AMH, AMHR2, ANKRD31, APC, AQP4, AR, AREG, ARID5B, ARNT, ASAH1, ASPM, ATG7, ATG9A, ATM, ATR, ATRX, BAX, BCL2, BCL2L1, BDNF, BECN1, BLM, BMP15, BMP2, BMP4, BMP6, BMP7, BMP8B, BMPR1A, BMPR1B, BMPR2, BNC1, BRAF, BRCA1, BRCA2, BRIP1, BUB1B, C14orf39, C1GALT1, C1orf146, CASP2, CASP3, CAV1, CBFA2T2, CBX1, CBX2, CBX3, CBX5, CCN2, CCND2, CCNJ, CCS, CDC7, CDK2, CDK4, CDK5RAP2, CDK6, CDKN1A, CDKN1B, CDKN1C, CEBPB, CHEK2, CHST3, CITED2, CNOT6, CNTD1, CPEB1, CSF1, CSF2, CTDNEP1, CTNNB1, CXCL12, CXCR4, CYP11A1, CYP11B1, CYP17A1, CYP19A1, CYP26B1, CYP27B1, CYP51A1, CYP7B1, DAZAP1, DAZL, DDB1, DDX20, DDX4, DHCR24, DHH, DICER1, DLX5, DLX6, DMC1, DMRT1, DMRTA1, DMRTB1, DND1, DNMT1, E2F1, EEF2K, EGF, EGR1, EIF2B2, EIF2B4, EIF2B5, EIF4ENIF1, ELAVL2, EMX1, EMX2, ERCC1, ERCC2, ERCC4, ERCC6, ESPL1, ESR1, ESR2, ETV5, EXO1, EZHIP, FAAP20, FABP6, FADS2, FANCA, FANCB, FANCC, FANCD2, FANCE, FANCF, FANCG, FANCI, FANCL, FANCM, FBH1, FER1L6, FGF2, FGF9, FGFR2, FIGLA, FMR1, FOS, FOXA3, FOXC1, FOXE1, FOXL2, FOXN1, FOXO1, FOXO3, FOXO4, FSHB, FSHR, FST, FSTL3, FZD1, FZD4, GABRB1, GAS2, GATA4, GATA6, GDF9, GDNF, GGT1, GHR, GJA1, GJA4, GMNC, GNAS, GNPAT, GNRH1, GNRHR, GPR149, GPR3, GREM1, GREM2, GRIP1, H2AX, HAX1, HDAC1, HELLS, HELQ, HES1, HFM1, HGF, HIRA, HORMAD1, HORMAD2, HROB, HSF1, HSF2, HSF2BP, INTS13, KASH5, KIF18A, KISS1R, KIT, KITLG, KL, KMT2B, LARP7, LDB1, LGR4, LHX1, LHX9, LMNA, MAD2L2, MAJIN, MCM8, MCM9, MCMDC2, MCPH1, MEI1, MEI4, MEIOB, MEIOC, MEIOSIN, MIOS, MLH1, MLH3, MORC2, MRE11, MSH4, MSH5, MSH6, MSX1, MSX2, NANOG, NANOS1, NANOS2, NANOS3, NBN, NOS3, NR2C2, NR6A1, NUP107, NUP133, NUP155, NUP37, NUP43, OAS1, OSR1, OTX2, PALB2, PATL2, PCNA, PIN1, POF1B, PRDM1, PRDM14, PRDM9, PRR19, PSMC3IP, PTH2, PUM1, RAD21, RAD21L1, RAD50, RAD51, RAD51C, RANBP9, REC114, REC8, RECQL4, REST, RFWD3, RNF212, ROR2, RPA2, RSPO1, SALL4, SCAI, SEBOX, SEH1L, SETDB2, SGO2, SHOC1, SIRT1, SIX4, SKP1, SLX4, SMAD1, SMAD4, SMAD5, SMC1B, SPATA22, SPATA24, SPDYA, SPIDR, SPO11, STAG3, STRA8, SUN1, SWSAP1, SYCE1, SYCE3, SYCP1, SYCP2, SYCP2L, SYCP3, TERB1, TERB2, TERF1, TET1, TEX11, TEX12, TIAL1, TOP3B, TOP6BL, TRIM37, TRIP13, UBB, UBR2, USP1, USP9X, WDR48, WDR62, WNT5A, WRN, XRCC2, YTHDC2, ZC3HC1, ZFX, ZGLP1, ZMYND11, ZNF296, ZSWIM7

Column: JCMM-28-e70284-s002.xlsx-Table_S4_List_of_Genes-Unnamed_3
Genes (363): AARS2, ACACA, ACAD9, ACOX1, ADCYAP1R1, AFP, AGO2, AIRE, AKAP1, AKTIP, ALOX15, ALOX5, AOX1, ARHGDIA, ASH2L, AURKA, AURKB, AURKC, AXIN1, BMAL1, BRD4, BRWD1, BTG4, CACNB4, CAMK4, CBS, CCNB1IP1, CCNB3, CD9, CDC20, CDC25B, CDH5, CDK1, CEBPA, CEP63, CHD7, CHD9, CHST8, CKS2, CLPP, COX10, CRTC1, CSF1R, CTTN, CUL4A, DCAF1, DCAF17, DDR2, DIAPH2, DMXL2, DNMT3A, DNMT3L, DRD2, EBF2, EDN1, EDN2, EDNRA, EDNRB, EFNA5, EGFR, EIF2S2, EREG, ESCO2, EXOSC10, FETUB, FEZF1, FGF8, FGFR1, FHL2, FMN2, FOXP3, FZR1, GADD45G, GALT, H1-8, HARS2, HAS2, HDAC2, HMGA2, HMMR, HNRNPK, HOXA11, HOXA5, HPGD, HS6ST1, HSD17B1, HSD17B4, HSD3B2, HSPB1, HYAL1, HYAL2, HYAL3, ID4, IGF1, IGF2R, IGFBP6, IL1A, IL1B, IL33, IMMP2L, INHA, INHBA, INHBB, INSL3, INSR, IRS2, JAG1, JAG2, JAK2, JDP2, KDM1A, KDM3B, KDR, KHDRBS1, KISS1, KPNA1, KRAS, LARS2, LATS1, LEP, LEPR, LFNG, LGR5, LHB, LHCGR, LHX8, LIN28A, LIPC, LRPPRC, LRRC8A, MAD2L1, MAGEL2, MAP4K4, MAPK1, MAPK14, MAPK3, MARF1, MARK2, MCL1, MDM2, MEIG1, MEIKIN, MEX3B, MGAT1, MIDN, MMP2, MOS, MRPS22, MST1R, MTA3, MTHFR, MTOR, NAIP, NBL1, NCOA3, NEDD1, NGF, NHLH2, NLRP2, NLRP4, NLRP5, NOBOX, NOG, NOS1, NOTCH2, NPC1, NPC2, NPM2, NPPC, NPR2, NR0B1, NR1H3, NR4A1, NR4A2, NR5A1, NR5A2, NRG1, NRIP1, NSMCE2, NSMF, NTF3, NTF4, NTMT1, NTRK1, NTRK2, NTRK3, NUPR1, OCA2, ODC1, ORC2, OTX1, OVOL1, PABPC1L, PADI6, PAK1, PANX1, PAPPA, PARP12, PBX3, PCSK4, PCSK5, PCSK6, PCYT1B, PDCD4, PDE3A, PDE4D, PDGFRA, PDGFRB, PDHA1, PDK1, PDPK1, PEG3, PEPD, PER1, PER2, PGR, PGRMC1, PHB1, PHIP, PIGA, PIK3CA, PMM2, POLG, POLR2C, POLR3H, POR, POSTN, POU1F1, PPARG, PPM1A, PPM1B, PPP2CA, PPP2R1A, PRDX2, PRKAA1, PRKAA2, PRLR, PROK2, PROKR2, PROP1, PSEN1, PTCH1, PTEN, PTGER2, PTGS1, PTGS2, PTPN11, PTPN6, PTX3, RB1, RCBTB1, RFPL4A, RICTOR, RORA, RPS26, RPS6, RPS6KB1, RPTOR, RSPO2, RUNX2, RUNX3, SAFB, SCAF11, SCAPER, SCARB1, SCD, SELENBP1, SETD2, SETDB1, SETX, SGPL1, SH2B1, SIGLEC11, SKP2, SMAD2, SMAD3, SMAD7, SMAD9, SMARCAD1, SMO, SMPD3, SOD1, SOHLH1, SOHLH2, SOX17, SOX3, SOX9, SP1, SPIN1, SRC, SRPK1, SST, SSTR2, STAR, STAT3, STAT5A, STAT5B, STK35, STK36, STRAP, STS, SULT1E1, TAC1, TAC3, TACR3, TAF4B, TBPL2, TCF21, TDRD1, TDRKH, TERT, TG, TGFB1, TGFBR1, TGFBR2, THBS1, TIMP3, TIPARP, TMPRSS6, TNFAIP6, TNFRSF1A, TOM1L2, TP53, TP63, TP73, TPT1, TSC1, TSC2, TTK, TUBB8, TUBGCP4, TUBGCP5, TWNK, UBE3A, UMODL1, UPF3A, VAX1, VDR, VEGFA, VGF, VRK1, WDR11, WEE2, WHAMM, WNT2, WNT4, WT1, WWOX, WWTR1, XPNPEP2, YBX2, YTHDC1, YTHDF2, YY1, ZAR1, ZAR1L, ZCWPW1, ZFP36L2, ZFPM2, ZP1, ZP2, ZP3, ZP4

Column: JCMM-28-e70284-s002.xlsx-Table_S6_Validation_CpG_sites-Sequence
Genes (6): DLX5, DUSP6, EGR1, EGR2, HOXC5, ZNF331

Column: JCMM-28-e70284-s002.xlsx-Table_S7Genes_ID_DMR_DEG-Genebody
Genes (90): ABHD8, ACER1, ADAMTS6, AHNAK2, AJAP1, AKR1C3, ATP6V1C2, BOK, C1QTNF4, C3, C6orf120, CACNA1B, CCND1, COL13A1, COL18A1, COL23A1, CUX2, DCDC1, DGKB, DLG2, DNER, DUSP9, EPHB1, EYS, FREM1, GJD3, GLB1L3, HOXA1, IQCJ-SCHIP1, KCNK15, KCNQ2, KLC3, KNDC1, KSR2, LEF1, LGALS7B, MDGA1, MECOM, MEI4, MGAT4C, MYBPC1, MYO5C, NEDD4, NMRK2, NPY1R, NR2E1, NTRK2, NTRK3, OPRD1, PAQR5, PCDHA12, PCDHA4, PCP4, PIEZO2, PLPP7, PPP2R2B, PRKCZ, PROM2, PRRG3, PRRX1, PTPRO, PTPRQ, RALA, RAP1A, RASGRF1, RBPJL, RBPMS, S1PR5, SDR16C5, SEMA3B, SGCG, SGCZ, SHROOM3, SLC16A12, SLFN5, SPX, ST8SIA2, TBX1, TBXA2R, TJP3, TMEM63C, TNFRSF25, TRABD2B, TRHDE, TRPM4, TXLNB, UAP1L1, USP49, XKR4, ZC3H11A

Column: JCMM-28-e70284-s002.xlsx-Table_S7Genes_ID_DMR_DEG-Unnamed_1
Genes (49): ADAMTS6, ANGPTL2, C3, CACNA1B, CACNG5, COL18A1, COL23A1, CUX2, DNER, DUSP9, EPHB1, EYS, FER1L6, GRAMD1C, HOXC5, IQCJ-SCHIP1, KCNQ2, KLC3, KLK10, KSR2, LRRIQ1, MEI4, NEDD4, NKAIN4, NRL, NTRK3, OR10AC1, PCDHA12, PCDHA4, PIEZO2, PLPP7, PREX1, PRICKLE1, RAB3IL1, RENBP, RFC3, SGCG, SGCZ, SLC25A6, SOST, ST8SIA2, TBX1, THBS1, TJP3, TMEM50B, TRABD2B, USP49, ZC3H11A, ZNF205

Column: JCMM-28-e70284-s002.xlsx-Table_S7Genes_ID_DMR_DEG-Unnamed_2
Genes (85): ABCC1, ADAMTS9, AKAP13, AURKC, BIN2, BMPR1B, C7, CACNA1C, CCDC146, CD300A, CENPI, CNTN4, COL1A1, COL3A1, CRYBG1, DOCK4, DUSP6, EFNB2, ENTREP2, FMNL1, FOSB, FOXP1, GPNMB, HGF, HTRA3, IL1RAPL1, INSL3, INSR, ITGB2, KCNAB2, KCNN2, KRABD1, LRRK1, LSM14A, MBNL3, MEIOC, MRO, MYLK3, NCAM1, NCOA7, NFATC2, NR1H4, NR4A2, OCSTAMP, OTOF, PABIR3, PDE10A, PDGFRL, PLAGL1, PPFIA2, PPM1H, PTCH1, PTPRG, PYCR3, RASL11A, REEP1, RIGI, RIMS1, RNF214, RORA, RYR2, S100A8, SAMTOR, SDS, SIRPA, SKIL, SLC11A1, SLC27A2, SLC28A3, SLC52A3, SLCO2B1, SNED1, SNX30, SSH1, ST6GALNAC1, TANC2, TCAF2, TEAD4, TMEM132C, TMSB15B, URGCP-MRPS24, WNK3, WT1, XYLT1, ZNF292

Column: JCMM-28-e70284-s002.xlsx-Table_S7Genes_ID_DMR_DEG-Unnamed_3
Genes (67): ABCA8, ABCC1, ABO, ACVR1B, ANKRD31, ARID3A, ARL17A, ARL17B, CNTN4, COL1A2, CRYBG1, DNAJB1, DOCK4, DPYD, ENTREP2, FANCI, FOS, FOSB, FOXP1, HSPE1-MOB4, IL1RAPL1, INSL3, INSR, JUNB, KCNAB2, LAMA4, LDLR, LRRK1, LSM14A, LSP1, LUZP1, MAP3K5, MBNL3, MDM4, MSI2, NFATC2, NPIPA8, NR4A1, PABIR3, PDE10A, PEG3, PLAGL1, PLCB1, PMEL, PTCHD4, PTPRG, RHOH, RIMS1, RNF214, RORA, RXRA, RYR2, S100A9, SEMA4B, SIPA1L2, SKIL, SNX30, ST6GALNAC1, TCAF2, TMEM132C, TREM2, TSHZ1, WNK3, XYLT1, ZFPM2, ZNF331, ZNF431

Column: JCMM-28-e70284-s002.xlsx-Table_S7Genes_ID_DMR_DEG-Promoter
Genes (16): CACNA1B, DLG2, DUSP9, HOXA1, MAPK8IP2, MDGA1, PAIP1, PCDHA12, PFKFB1, PLA2G4F, PRRG3, RBPJL, SDR16C5, TNFRSF25, USP49, WNT10B

Column: JCMM-28-e70284-s002.xlsx-Table_S7Genes_ID_DMR_DEG-Unnamed_5
Genes (8): DUSP9, HOXC5, KCNQ2, NRL, PLPP7, SLC25A6, ZC3H11A, ZFP42

Column: JCMM-28-e70284-s002.xlsx-Table_S7Genes_ID_DMR_DEG-Unnamed_6
Genes (29): AURKC, CD300A, CENPI, CNKSR3, CSRNP1, DLX5, DNLZ, DUSP6, EFCAB10, GLDN, GSTM1, GSTM5, INSL3, ISM2, ITGB2, KRABD1, LSM14A, MBNL3, MT1A, NFATC2, NPIPA8, PABIR3, RETN, RYR2, S100A8, TMSB15B, TRIM17, WNK3, ZNF331

Column: JCMM-28-e70284-s002.xlsx-Table_S7Genes_ID_DMR_DEG-Unnamed_7
Genes (16): CENPI, COL1A2, DNAJB1, FOS, FOSB, FOXP1, KCNAB2, LSP1, MBNL3, PABIR3, PEG3, PLAGL1, RETN, TK1, WNK3, ZNF331

Column: JCMM-28-e70284-s002.xlsx-Table_S8_CpG_sites_WGBS_clock-gene
Genes (12): ACSF3, ADRB1, BAIAP2, CAPZB, CCDC185, DMBX1, LRAT, MARK4, RELN, SIX1, SSPN, ZBTB16
